Paper: PMC5337747
Source: Rummagene, which extracts columns of genes from supplementary tables. Genes are given as human symbols even where the study used another organism, and not in the table's order.

Column: bmjopen-2016-013879.nxml--Acronym
Caption: tendency towards increased AUC in the MCS group for IL-10 (p=0.074) and ASAH1 (p=0.092; **table 3**)  AUC values for each geneGenesIL-1βIL-6IL-8IL-10TNFαNFKB1P2RX4P2RX5TRPV1TRPV4TRPA1ADRB2COMTCATASAH1SPHK1SGPL1
Genes (23): ASAH1, COMT, ADRB2, CAT, HTR1A, SGPL1, NFKB1, P2RX5, HTR2A, IL6, IL10, TRPV4, BDNF, GRIN1, P2RX4, SPHK1, ADRB1, TRPA1, IL2, GRIK2, TACR1, NOS2, TRPV1

Column: bmjopen-2016-013879.nxml--Unnamed_0
Genes (14): SGPL1, COMT, ASAH1, TRPV1, P2RX4, CAT, TRPV4, IL10, ADRB2, P2RX5, TRPA1, SPHK1, NFKB1, IL6
